Paper: PMC10524010
Gene lists read by software from the paper's tables and supplementary files (Rummagene). Names were converted to human gene symbols, whatever the organism studied; row order is not kept.

Column: v1.xml-Table_1-PARP
Genes (15): PARP9 PARP14 PARP11 PARP4 PARP15 PARP8 ZC3HAV1 PARP2 PARP16 PARP1 PARP12 PARP3 TIPARP PARP10 PARP6
